Paper: PMC12022302
Source: Rummagene, which extracts columns of genes from supplementary tables. Genes are given as human symbols even where the study used another organism, and not in the table's order.

Column: 44276_2025_143_MOESM3_ESM.xlsx-Sheet1-Unnamed_14
Genes (47): PLEKHS1, CBFA2T3, WEE1, PPP2R2D, FAM216A, INPP5A, AUTS2, JPH3, TICAM1, CD72, CDH12, STXBP1, ATP5MJ, PIK3CA, ADM, JAKMIP3, ACOT7, DNAAF5, ZNF609, MRPL42, UBE2R2, PPP6R2, CYFIP1, RASGRF2, PPP1R42, NEDD8, TTC27, GUCD1, DCDC2, MB, TCERG1L, TRAPPC9, MICOS10-NBL1, C8B, TBC1D12, FAM222B, KRTAP1-3, SREBF2, ZNF804B, MAD1L1, FAM149A, ATP13A4, ADGRG6, ZNF556, LEPROTL1, MDM2, TERT

Column: 44276_2025_143_MOESM3_ESM.xlsx-Sheet1-Unnamed_15
Genes (45): PPP1R42, ADGRG6, ATP13A4, MRPL42, ZNF609, CDH12, PLEKHS1, TBC1D12, FAM149A, TERT, MDM2, TTC27, UBE2R2, PIK3CA, STXBP1, PPP6R2, JPH3, ADM, C8B, AUTS2, ZNF804B, TICAM1, NEDD8, KRTAP1-3, ZNF556, CD72, JAKMIP3, ACOT7, FAM216A, DCDC2, FAM222B, WEE1, MAD1L1, SREBF2, MB, GUCD1, PPP2R2D, RASGRF2, CBFA2T3, DNAAF5, INPP5A, TCERG1L, ATP5MJ, LEPROTL1, TRAPPC9
